Paper: PMC10359419
Source: Rummagene, which extracts columns of genes from supplementary tables. Genes are given as human symbols even where the study used another organism, and not in the table's order.

Column: 41598_2023_38923_MOESM2_ESM.xlsx-Supplementary_Table_2_-Unnamed_1
Caption: significant association with any co-expression was observed in ERBB2-high cohort (Additional file 2: Table **S1**)  Supplementary Tables
Genes (103): ABCB5, ABL1, ACD, ATM, ATRX, BARD1, BLM, BRCA1, BTC, CBLC, CDCA5, CDK4, CHAMP1, CHEK2, CHTF18, CPNE3, CSTF1, DLG3, DOCK7, EGFR, ELF3, ELP1, ERBB2, ERBB3, ERBB4, ERBIN, EREG, ESPL1, EWSR1, EZR, FANCD2, GDF15, GRAP2, GRB2, GRB7, H2AX, H3-4, HBEGF, HSP90AA1, HSP90B1, ITGB4, LMNA, LMNB1, MATK, MRE11, MRNIP, MSH6, MUC16, NBN, NIPBL, NRG2, NRG4, OSMR, PCNA, PDS5A, PDS5B, PLCG2, POT1, PRKDC, PTK2B, PTK6, PTPN3, PTPRK, PTPRU, RAD21, RAD21L1, RAD50, RAD51, RANBP2, RBBP8, REC8, RND1, RNF41, RPA1, RPA2, RPA3, SEMA4D, SIRT7, SMC1A, SMC1B, SMC3, SMC6, SNTA1, SPO11, SRC, STAG1, STAG2, STUB1, TERF1, TERF2, TERF2IP, TGFA, TINF2, TOPBP1, TP53, TTYH2, UBE2D3, UBE2L3, UBXN1, UIMC1, WAPL, WRN, XRCC6
